Paper: PMC12505039
Gene lists read by software from the paper's tables and supplementary files (Rummagene). Names were converted to human gene symbols, whatever the organism studied; row order is not kept.

Column: thorax-80-10.nxml-Table_1-Gene
Genes (20): CLDN20, CTNND1, ITGB5, IGF1, AGER, MAPRE1, RUNX3, SERPING1, DSP, WNT9A, KAT8, PPARD, TGFB2, ELN, ACTN4, FARP2, MMP24, WNT2B, TCF7L1, TNS1

Column: thorax-80-10.nxml-Table_2-Gene
Genes (22): TGFB2, GFI1, WNT9A, MMP24, FARP2, CLDN20, RUNX3, SERPING1, AGER, TNS1, WNT2B, IGF1, ELN, CTNND1, ACTN4, TCF7L1, ITGB5, DSP, PPARD, MAPRE1, KAT8, CSNK2B

Column: thorax-80-10.nxml-Table_3-FVC
Genes (6): MMP24, KAT8, ITGB5, CLDN20, IGF1, CSNK2B

Column: thorax-80-10.nxml-Table_4-a_FinnGen_only_data_on_HTN_and_CHD_were_available
Genes (7): KAT8, ITGB5, TNS1, CHDH, GFI1, FARP2, CSNK2B

Column: thorax-80-10-s001.pdf-3-Unnamed_0
Genes (7): KAT8, SERPING1, MMP24, CLDN20, MAPRE1, CSNK2B, GFI1

Column: thorax-80-10-s001.pdf-4-Unnamed_0
Genes (8): MMP24, RUNX3, ITGB5, CSNK2B, CLDN20, SERPING1, KAT8, PPARD

Column: thorax-80-10-s002.pdf-83-Other_Allele
Genes (6): FLVCR2, GC, ASAH1, GLS, TBXT, GGCT

Column: thorax-80-10-s002.pdf-85-Gene
Genes (5): BMP4, NFATC3, MMP15, KAT8, NCOR2

Column: thorax-80-10-s002.pdf-90-Gene
Genes (6): SOX9, NCOR1, RARA, KAT7, HOXB4, GATA6
